Paper: PMC9226135
Source: Rummagene, which extracts columns of genes from supplementary tables. Genes are given as human symbols even where the study used another organism, and not in the table's order.

Column: 41598_2022_14732_MOESM2_ESM.xlsx-Additional_File_2-Additional_file_2_Univariate_Cox_regression_result_for_lncRNAs_miRNAs_and_mRNAs
Caption: relationships between the differentially expressed lncRNAs, miRNAs, and mRNAs and OS were evaluated in **2**  Supplementary Information 2
Genes (296): PTPRZ1 FHAD1 EPN3 HAUS8 CCDC141 ZNF229 HTRA1 PIP4P2 FERMT1 FLNA BLNK CDC25C MYH4 MALRD1 TREM2 KLF1 SLAMF8 DIRAS1 HSH2D ANLN MAP7 RNASEH2A SDS POU4F1 GRB7 PCDH10 CRYBG1 AIFM3 RHOB NIPSNAP3B SMAD9 ITGA9 RDM1 SVEP1 CD38 BRME1 TNMD PEAR1 CXCL10 ANGPTL5 SPMIP3 FSCN1 RGS20 PLCXD3 ILK DIAPH3 TFRC ZBP1 LDHC SYCE2 PTPRM PAFAH1B3 SLC1A7 LAMA4 NEGR1 LIPG IL23A EPGN CDCP1 CLNK RASAL1 FOXP3 SYT1 GRAMD1C ZNF296 M1AP HENMT1 USP43 IL12B IL17RD PCDHB5 MAG H2AC13 APOC1 H2BC14 GPR161 ROR1 PDLIM7 WNT3A VAMP8 MCM5 DAAM2 MSRB3 CTAGE4 RASGRF2 CHAF1B RIBC2 TUBB3 DOK6 RBP3 MKRN2OS H2BC11 TSPYL2 IFI30 ANKRD22 ENOX1 MYBPC3 IL21R P4HA3 SAMD5 MAP3K20 APOC2 ADH1B TMEM98 NUP62CL ZNF695 FAM222A H2BC13 PFKFB4 C1orf74 FREM1 ADAMTS3 OPN3 INSL3 GLRA3 ADAM8 HLF CLMP ERG ARHGEF19 PCSK7 PCDH18 S1PR2 EPHB2 TGFA COL4A6 GZMB PPP1R14A KIF14 SMIM10 CDH5 RAB26 H1-2 CALHM6 OLR1 RPS6KA2 ARHGAP8 CLXN H3C8 ELOVL3 CD248 APOBEC3B SFRP5 ARID5A ACOT4 PAPPA ICOS RASL11A FLT1 PPFIA4 PTPN6 LILRB4 SHF NACAD KRT81 PCDHGB7 KRT222 FASLG DLG2 H2BC9 PPP1R14B EFEMP2 PKD2L1 KIF24 FGD5 IL40 NLRP2 PID1 FGF14 DHDH COL14A1 CD80 KLRK1 FANCB IL1A ZFTA CIDEC PHLDA2 CA9 PTPRB TIFAB H2BC12 TMEM158 SLC4A3 SACK1H ANKS1B GAB2 PRND ADGRB3 MAN1C1 SOX21 TCP11 PLAU STRIP2 FASN LHX2 SLC7A5 VGLL3 CDH3 H2BC17 ARHGEF35 PTPN22 PTPRR ZNF683 PPP1R27 RMI2 GIMAP7 LIG1 RBBP8NL MPDZ LYRM9 LMNTD2 MYO10 ENPP1 HEATR9 TCF24 ADAMTS9 TP73 NRXN3 C8orf48 IFNG EID2B AUNIP TNF SPAAR PLA2G7 DENND2D PTPRD ANKRD34B ANXA3 SPINT1 BMP6 GINS2 HELLS CENPM TTC24 GJB2 LIPM ADGRF4 CADM3 HOXA1 LTA ADGRG5 MCAM IRF6 ASF1B ZYX HOXB1 OR2B6 MCM2 ZBTB47 MEDAG NR2F1 IDO2 GGT6 FBN1 PTX3 EBF2 BMX DUOX1 TMEM31 ETV7 SH2D3A CHMP4C SIRPG SLC52A1 CBX7 SP9 H3C10 MMP1 ABLIM2 RSPO3 SIX2 DLL4 S100A2 MFGE8 SERINC2 LPAR2 SCD CHAF1A TNFSF11 PRUNE2 DEPDC7 FMN2 DSG2 SQLE KIF22 DEF6 GLIPR2 TMEM132A RCC2 CCIN ITGB7 H3C7 GDPD4 CAVIN3
